Paper: PMC12415976
Gene lists read by software from the paper's tables and supplementary files (Rummagene). Names were converted to human gene symbols, whatever the organism studied; row order is not kept.

Column: mmc1.pdf-0-Gene; mmc2.pdf-6-Gene
Genes (6): B2M SERPINA1 AFP ASGR2 PPIB ASGR1
